Paper: PMC13770899
Gene lists read by software from the paper's tables and supplementary files (Rummagene). Names were converted to human gene symbols, whatever the organism studied; row order is not kept.

Column: JEV2-15-e70384-s001.docx-0-Gene_name
Genes (6): ENO1, GSDMB, HK2, LDHA, NFAT5, PDK1
